Paper: PMC6048820 (part 2 of 2)
Gene lists read by software from the paper's tables and supplementary files (Rummagene). Names were converted to human gene symbols, whatever the organism studied; row order is not kept.

Column: 13059_2018_1457_MOESM1_ESM.xlsx-5_T1-burden_analyses-Unnamed_1
Genes (942): CD3D, MUC1, CCR5, CIP2A, SS18, KDM4A, CCL11, DEPDC7, HSD3B7, PRDX2, GLTP, PTPRG, TKT, NRBP1, AKAP10, RGS4, RALGPS1, SETD3, CFAP43, BACE2, OR5K1, SIRT1, MLPH, AICDA, ADH1A, MTRFR, TFR2, OR8H1, MYBPHL, PRMT5, NDUFS8, GNS, ENDOU, PIP, CD36, CYB561D1, MISP, POLI, PDGFRB, MOGAT1, C10orf90, AFG2A, DNA2, TNNI1, ATG12, PCSK9, SNX1, C5, CCDC180, ARL11, CBLL2, PSMB9, ADAM30, RNF14, PIK3R4, ODAD1, NCKAP1L, FNDC11, BTN1A1, TNFRSF17, PHTF2, MIB2, UMODL1, DRD2, CCDC85A, GJA1, CCDC167, STPG1, RHOBTB1, MOGS, DECR2, MTF2, CFHR4, PIK3IP1, MDH1B, SLC25A27, HDAC11, RC3H1, ZKSCAN3, SEC62, SRRM2, IFT22, ZSCAN30, RPS24, MAMSTR, PIAS3, LOXL4, BICDL1, RO60, GTSF1L, FTSJ3, TBX19, CAPRIN2, FANK1, FLT1, CSRP3, APRT, VWA5A, CPA2, HEMGN, ZHX1, PROSER3, STEAP1B, C1orf216, PDE6A, CCDC172, DYNC1H1, ITIH6, WASF1, SLC60A1, MCTS1, LCK, CCSER2, PHACTR4, OR10K2, MPZL2, SYT14, PRDM2, DNAH6, ABCA7, CCDC70, RET, LRRIQ3, SLC37A2, TBX18, DBT, SLAMF6, TGM1, CEP350, RRP9, PNLIPRP3, GTF3C1, TSC2, SULT6B1, LRCH3, SCRG1, POU2AF2, DSG2, AP2A1, KDM4E, DCDC1, WFDC6, GALNT4, RBMX, OR7G3, TMEM63B, GLB1L3, FPR2, KCTD3, ZBTB7B, RNF186, MDGA2, OSER1, NLRP6, OS9, FAM117A, NAP1L2, SLC25A12, COG3, MICAL2, DUSP1, CFAP161, EXTL2, PPME1, LACTB2, GPANK1, CCDC93, SLC11A1, ACYP2, RBM15, SAMD1, TTC16, MCCC2, B4GALT7, FANCD2, FAM81B, THUMPD2, SVEP1, NDUFC2, HOXD8, DAAM1, CEP83, SPTBN5, NOBOX, SPMIP7, IRAG1, HYLS1, UBAP2, NDNF, SHISAL2A, FRS3, MPDZ, WNT10A, AMPD3, CLEC3A, SENP8, DNAJC21, IL6ST, SSX5, ZNF469, LAMA1, MYO16, GATA4, AASDHPPT, CCDC57, PDP2, RAD51D, CAMKK2, FBXO16, SHE, FAM111A, REG1B, SRD5A2, SSBP4, IL34, KRT71, USO1, SMAP2, GABPA, MXRA8, HIP1R, UBR4, TERF2, SMOX, THADA, TMEM217, POP1, PLEKHA4, IMPA1, OR56B1, FAM228A, LPA, SEMA3D, IRF2BP1, CZIB, SNUPN, DLGAP5, CHD2, LILRA3, C14orf93, CGN, RPS6KA4, KIF14, IFRD2, KLC4, PROX2, FCF1, FAM149B1, OR12D2, TMEM74B, HAGHL, ZDHHC1, FAM20A, KRTAP13-2, GTF3A, OR10W1, KLKB1, SCN2B, ACR, KLHL22, RTN1, HACD4, IL17RE, TBC1D32, CSMD2, PHF19, CIAO1, KCNQ3, SERPINE2, MAP4K2, GLI4, PPFIA2, OR52E4, HSPB6, PRKCB, INTS3, ICA1, ITGA3, NKIRAS1, PCDHGB6, TMEM171, FGD4, SLC27A5, NFKBIE, ZNF121, TTC14, PPCDC, ATP13A1, TMTC3, FLG2, THOC7, MAGEA10, CSNK2A2, AHSP, TPH2, DHX57, OBSCN, P4HA2, CLPSL1, ZNF785, TLN2, FBXW5, AHRR, GPRIN2, HOXD11, PPP2R3C, USP32, UHMK1, TAS2R16, PCDHGA4, PLXNA3, RFC1, THBS3, ASPG, SLC25A44, RAB3D, ARHGAP6, ZFYVE27, CERS5, RORC, TNC, NFATC3, ADAM28, PKP4, ZMYND12, NT5C3A, RPTOR, SLC26A9, KRT33A, CHD5, IL21R, WDR59, FAT3, SKIC2, RNGTT, NHS, ENOPH1, GJB4, ICOSLG, SLC52A1, IMMT, NOP16, DRC1, PARS2, ACSM1, RABEP2, HELQ, PTPRN, SLC25A25, GRIN2A, LRRN2, WDR6, ASIC1, RAB40C, STARD6, MPZL3, MET, EPS15, CPA5, TMEM220, RPS6KL1, PLA2G2C, SLC16A9, CDR2, FLAD1, PISD, ABCC1, SPATA24, ANGPTL1, UNC5B, TENM2, CSF1R, IFNLR1, BPIFC, CAMTA1, SLC38A2, RASGEF1A, TRPM2, ZNF117, RFX1, ST6GALNAC5, FRMD1, LELP1, PCDHA11, MMP28, LSM14A, INSC, MIOS, TEC, PCDHB9, PSMB11, KLK15, CHRD, BEND2, POLR3G, CCL19, MRPL12, LMBRD2, HS1BP3, DLL3, NUDT13, PRKAG2, DHX8, OR52I1, LILRB1, TRIM41, GCNT2, AMZ2, GTF2E2, POTEA, CLEC4F, ACAA2, MT1F, CKAP4, HIPK4, DOCK3, RNF113B, COG4, RNF8, ESRP1, KCTD1, CUEDC1, LRTM3, STRADA, DLEC1, EIF4ENIF1, CNGA2, COQ10A, CCDC9B, HS6ST2, C1QTNF2, BAIAP2, MORC3, N4BP2, REM2, RGS3, SLC40A1, CYSLTR2, MEP1B, GPR75, EVA1B, XYLT2, OR4C16, TTC17, MTERF1, LRRTM1, COQ8A, FAM241B, PURG, SLC35F6, ZCCHC8, CDKL5, SLC5A5, CSPG4, WASHC5, PAPOLA, ZNF692, CLTCL1, LY6K, CER1, ADAMTSL1, CCIN, SYT13, DNAH3, SMAD6, CSTL1, ERCC8, GLT1D1, EPYC, ABCB10, SCNN1D, NBEAL1, CLDN22, SPMIP8, UIMC1, TPM1, RAB27B, METTL18, NTN5, NKAPL, ARHGAP19, PPIF, KIF5A, ZNF800, MIER3, MTCL1, ING1, NAP1L5, CHRNA6, FETUB, USP39, ABAT, RCC1, IPO13, GGACT, VGLL2, IPO11, PPARGC1B, PTPRH, AQP2, EXOSC4, SIX2, D2HGDH, VRK2, SERPINB13, ZNF75D, SIRPB2, MIA3, HOXA9, KCNT2, TTBK1, ANXA9, MYCT1, HERPUD2, ANXA10, ADAM32, HSD17B13, PLEKHH2, LIM2, AGMAT, UGT2B4, ZACN, IMPA2, RAD21L1, ENAM, ZNF595, AADACL3, ZSCAN2, HYKK, DCD, CSAD, CCDC107, BABAM2, PPAT, PACSIN3, ZNF138, LRWD1, TXNDC9, AFM, LY6D, HGF, FAM89A, B4GALNT4, SEPHS2, SV2C, IFI27L1, HBEGF, RBM20, STS, CEACAM6, AKAP19, ARHGAP27, PTPN21, ALPG, CSNK1E, OR52E6, NKRF, NUP62, TBX5, KDM8, FAM171B, OVCH1, C22orf15, LMLN, VPS53, IFT20, PLLP, PLIN4, TMEM263, LIMK1, AGTR1, USB1, PCDHGA1, TIRAP, AZU1, BOC, PAH, INSM2, BSG, FKRP, IFNW1, ZNF660, TKTL2, ALDH3A2, TOP2B, OR10X1, FICD, USP38, MGLL, TINAG, PLCL1, FRMPD1, SNCG, NUBPL, FURIN, NDUFB10, WDR55, ADORA3, MOCS1, DCLK2, HSD3B2, SEL1L3, CNTNAP4, ALDH18A1, CDH5, GTPBP8, FAM151A, PCDH12, MAP3K8, ITLN1, OR8A1, RERG, TBC1D8, BMP2, CHD6, VPS13D, UBAP2L, PPP1R14D, CEMIP2, UBAC2, GLO1, BLID, ZCCHC24, TMTC1, NOTUM, SLC18B1, LRRIQ1, SYT5, TRMT5, PLAC8, SFXN3, NHLRC2, FMR1, FEZF2, SYNRG, CD33, PHYHIPL, TLR4, FSTL5, TIMD4, THBD, CERS4, KIF3C, CNOT6, CDCP2, CCL23, TARS2, TPSD1, POMC, CCDC9, BAAT, MUL1, LRRC3, SEC14L1, GPR143, GSTP1, TMC5, HCST, EIF2AK1, CTSV, SLC9B2, RPL3L, SESN1, MTX2, PLBD1, ZYG11B, NRDC, NUP214, MFN2, SATB1, H1-5, ABHD2, AGAP3, IKBKB, CX3CR1, DBR1, NXF1, ZNF766, APOBR, TG, FLCN, MELTF, TFRC, TERB2, BMP5, GCC1, DAP, SIGLEC9, SSTR1, MYF6, SLC9C1, TSPAN15, ITPRIPL1, CUL4A, CYP4Z1, SLC22A24, HSD11B2, FAM170A, LINGO3, ZNF621, RAB38, ESS2, YIPF1, STAP2, THBS1, RXRB, PRR35, SGCE, GALNT18, ATP5MF, TAB3, WSB1, RAB36, BASP1, BICC1, INTS13, GPR31, KIF15, KMT2A, SLC47A1, KCNH3, S100A5, AKR1B15, CHD1, ATP9B, HSD17B8, EIF2B5, CIART, CBR1, EMILIN3, IGSF10, FITM1, ZNF541, VCAN, ARMCX1, SST, FAXDC2, C6orf163, AJUBA, PEX39, ALDH1L1, PLK3, CYP24A1, H2AC15, IL4, CLCA2, PPP1R18, ANGPT2, ALDH7A1, NTRK1, KCNN2, AARS2, AFDN, IDO1, KSR1, TENM1, NOL9, SRSF4, PTH2R, TEX30, MED18, MTHFR, BIN3, ZFHX3, GPRIN3, CATSPER3, CACNA1G, EYA2, WEE1, FOSB, GALNT2, MRPL45, SLAMF1, ADA2, SEMG2, MYO5A, GCNT4, IL33R, CEACAM18, RAD54L2, AMZ1, TPST1, CAVIN4, FBXL12, ABI1, TMEM116, ZNF318, PAQR5, SAPCD1, FOS, RNASE2, GSTK1, GPR82, IL25, GPM6B, DMD, TRAF1, CLCA1, OR4D5, A2ML1, BPTF, OR51G1, AMFR, HS3ST4, TEX2, SYNJ2BP, DNAH7, EPC1, GJB2, SIGLEC11, TRIM7, GPD1, VASH1, VCP, LONRF2, GRM5, RTL4, OR5F1, RMDN3, NIT1, MMP14, CELA2A, IL18RAP, CALN1, SMARCA2, ZFAT, SMPD4, FOXRED2, OR10A7, SLC5A6, ARHGEF19, TSPYL1, PKLR, MIS18A, ATP5F1C, KCNJ5, PAX5, DDX27, BLOC1S5, LZTFL1, SLC44A5, RASSF8, TMEM255B, PRSS3, TMEM106A, ANKRD16, C1QA, GSTA2, SERTAD1, HINT3, CXCR4, SSBP2, SVOPL, FBP2, TMEM168, GPR61, HVCN1, TRIM38, ZNF836, H2BC14, TEX264, XXYLT1, HSD17B1, PCDHAC1, EML4, CHCHD2, WAS, OSTN, SIGLEC15, WSCD2, ANKS6, EVI5, MEAK7, C2orf80, NXNL2, ELMOD2, EEPD1, FBN2, UEVLD, AGBL4, ZNF425, DENND4A, HTR4, CEP85L, CCL4, RTBDN, CDCA4, ISM1, SLC5A9, TRAPPC12, OXSR1, NCMAP, GRIP2, ACACB, ZNF195, ZNF273, RIPPLY1, DTL, ZNRD2, KITLG, CSN3, PKDREJ, UTS2R, TMEM51, NPPB, GALNT5, CIB3, ECSIT, TSPAN2, CDPF1, ZNF709, LCLAT1, SLC41A1, ITGA1, LYRM1, MRPS24, HAUS2, SULF2, EEIG1, USP40, UBA7, OR14A16, TAF2, ECHDC3, ATP6AP1, SMYD5, CYB5D2, DBP, ZNF362, LPCAT2, RRAGD, OR51S1, THSD7B, NCCRP1, SP7, SCNN1B, ZNF324B, UTS2, KLRG1, NAA38, RRP1B, NLRC3

Column: 13059_2018_1457_MOESM1_ESM.xlsx-5_T1-burden_analyses-Unnamed_8
Genes (933): LRRIQ1, TSPAN9, ZNF318, TTC14, CD33, IGSF10, UEVLD, SS18, RNF14, HYLS1, DNAH3, EML4, AGMAT, WEE1, HSD17B1, CHD1, PHYHIPL, ICA1, SKIC2, TG, ELAPOR1, C1QTNF2, KCNQ3, ARMCX1, SLC18B1, TMEM168, OR51S1, RGS4, ZNF692, CFAP161, FAM151A, PCDHA3, EYA2, P4HA2, HAUS2, UGT2B4, CD36, ATP6AP1, SETD3, UNC5B, MOGAT1, LIF, NFKBIE, ZMYND12, SNUPN, CAPRIN2, IL17RE, FBXW5, CCIN, MYF6, PIK3R4, TSPAN15, MRPS24, FAT3, UBAC2, RGS3, PEX39, KLRG1, ACSM1, ATG12, TIE1, GTF3A, UQCRB, PPP2R3C, ELMOD2, CIB3, HINT3, WNT10A, SLC47A1, FAM81B, USO1, SEC14L1, CCDC167, ADCY1, BPTF, WSB1, IL18RAP, CLDN22, DYNC1H1, WDR55, CACNA1G, WDR6, MMP14, MDH1B, GGACT, ASXL3, TMEM51, SLIT2, DCDC1, FAM117A, CTSV, ZNF117, RPS6KA4, SIRT1, GATA4, GJB2, ARHGAP19, FRMPD1, PKP4, ARL11, ST6GALNAC5, USP38, KIF14, DHX8, ABCC1, MAMSTR, IL33R, TBX5, CELA2A, ARHGAP27, PLK3, NOS1AP, SEL1L3, PSMB11, PTPRN, WASHC5, HSD11B2, NPAS1, HSD17B13, DDX27, POU2AF2, BEND2, FARS2, USP40, LRTM3, FAXDC2, CYP4Z1, ZKSCAN3, MUC1, TRIM7, KLK15, RAB27B, MEAK7, PCSK9, RNGTT, S100A5, RIPPLY1, TENM2, HS1BP3, HEMGN, BASP1, N4BP2, NIT1, LRWD1, C14orf93, C1orf216, EVI5, TMTC3, FOXRED2, TBX18, MUL1, SULT6B1, TRMT5, RNASE2, HELQ, IRF2BP1, PPIF, GRM5, NPR3, AICDA, IL4, TAB3, MAP3K8, EXTL2, CLCA1, SRRM2, CIP2A, CCL23, UMODL1, WFDC6, PLIN4, ECHDC3, TLR4, ATAD5, MLPH, SIGLEC9, PPP1R18, NUP214, H1-5, CIART, GPD1, TNC, AMFR, KSR1, MTHFR, ERCC8, SMPD2, ACAA2, SLAMF1, ADAM28, IFRD2, CCDC9, GLTP, BACE2, IMPA2, CLEC4F, METTL18, TRIM41, OXSR1, NBEAL1, APOBR, TEX30, NHLRC2, POTEA, TTC17, FBXL12, BLOC1S5, WAS, MNT, PLBD1, MRPL45, ALDH7A1, PRR35, MYCT1, AARS2, KITLG, AGTR1, AKAP19, ZNRD2, PROSER3, CSMD2, SLC5A9, ALDH18A1, MTERF1, MCTS1, MISP, SMC6, TERB2, LMBRD2, ADAMTSL1, CEP83, IL34, KLF12, AAGAB, NKRF, CSRP3, CCDC107, RAB38, CYSLTR2, PAH, ZACN, MIOS, BSG, CDCP2, EIF2B5, EHBP1L1, NDUFB10, FLG2, BLID, ICOSLG, NKAPL, TTC16, ANXA10, ZNF836, ZFYVE27, SLC38A2, ODAD1, RAB3D, AHRR, CDKL5, TEX2, CAMKK2, C5, GPM6B, HGF, RTN1, TENM4, PAQR5, LELP1, NOP16, STS, OSER1, LRRTM1, KDM8, WASF1, THADA, MPDZ, FAM89A, MCCC2, KCNN2, SIGLEC15, SEMG2, CSNK1E, IPO13, CHD5, ABCA7, FEZF2, EIF2AK1, SESN1, ZNF785, EFEMP2, GALNT18, TRAPPC12, NKIRAS1, SLC60A1, STEAP1B, DBP, FAM20A, GCC1, COQ10A, TLL1, FLT1, MAP4K2, ING1, TMEM63C, DEPDC7, SHE, PLXNA3, KDM4A, AFG2A, KLKB1, GSTK1, MEOX1, UBAP2, FLCN, CCL11, FNDC11, CHRD, THOC7, GRIK5, CEACAM6, THUMPD2, PPARGC1B, POLI, SERPINB13, OR4C16, ZNF121, PCDHA11, TKT, SV2C, KRT71, IFI27L1, BICDL1, SLC40A1, AADACL3, B4GALT7, PCDHAC1, LCK, CD3D, ZNF709, SERTAD1, LOXL4, OR52E4, TSPAN2, RNF8, ANKS6, STRADA, ZNF660, AGAP3, CUL4A, ITPRIPL1, COG4, IFNW1, OR51G1, FOSB, SERPINE2, IMMT, PPCDC, CXCR4, THBS1, MXRA8, MRPL12, HVCN1, SLC41A1, ASPG, CBLL2, SLC25A27, AFDN, GNAI3, UBA7, RPTOR, CHD2, KRT33A, SSBP4, DNAH6, GJB4, OR5W2, EXOSC4, KLHL22, DLGAP5, MEP1B, TXNDC9, SEPHS2, HS6ST2, CERS5, RHOBTB1, EVA1B, CCSER2, STPG1, SMYD5, OR10A7, TSPYL1, SVEP1, ZNF75D, TRIM38, AMZ1, HDAC11, ZNF766, PISD, CHCHD2, ALDH1L1, FITM1, GPANK1, FRMD1, SAMD1, INSC, PLEKHH2, ARHGAP6, LONRF2, USP39, LACTB2, PCDHGA1, HOXD11, SMAD6, GPRIN2, TAS2R16, DAAM1, HSD3B2, CNTNAP4, OR7G3, PTPN21, SLC9B2, RFX1, ALPG, LINGO3, REM2, TMEM220, MMP28, CDR2, OS9, MAF, ZCCHC8, PPP1R14D, KIF3C, MAGEA10, ZNF324B, CCDC172, SATB1, PTH2R, RRP9, ARHGEF19, EEPD1, HAGHL, CZIB, PLAC8, ZCCHC24, BICC1, BAAT, KCNH3, IDO1, LMLN, FURIN, CDCA4, SLC25A44, ZFHX3, RBM20, TPST1, TMTC1, SYT14, AJUBA, NXNL2, SLC44A5, FAM171B, MIS18A, LRRC39, ADORA3, SLC26A9, NXF1, OR5K1, CFAP43, SCNN1B, ANGPTL1, PURG, OR10W1, ISM1, FMR1, ITGA3, RASGRF1, RAD54L2, ESS2, MIA3, VCAN, TFR2, TPSD1, CHD6, GRIP2, ZNF595, KIF5A, THBD, CCDC57, LCTL, FKRP, GLO1, PKLR, LY6K, H2BC14, OR10X1, SGCE, PCDH12, PDP2, ACSS2, SFXN3, FCF1, SLC9C1, LILRA3, ENOPH1, FPR2, KCNT2, TNNI1, HTR6, SLC25A25, ZNF425, NAA38, ATP13A1, OR52E6, ABRAXAS2, PCDHB9, DRD2, SCRG1, LRRN2, SRD5A2, ARRDC2, HIP1R, HYKK, SCN2B, GABPA, TNFRSF17, ACACB, APRT, B4GALNT4, OR4D5, FBXO16, USP32, LY6D, POMC, CCDC93, SSTR1, FAM149B1, PRKAG2, GSTA2, PHTF2, TIRAP, IMPA1, FAM228A, SHISAL2A, NFATC3, HOXD8, RBMX, POP1, TMEM116, MELTF, ESRP1, DNAJC21, GPRIN3, RC3H1, GPR143, UBAP2L, AFM, MORC3, TMEM217, MPZL2, LIMK1, DCD, RNF186, ZSCAN30, LYRM1, CPA5, STAP2, SULF2, TEC, LRRC3, CGN, NDNF, GUK1, VPS13D, FSTL5, NUBPL, GPR82, TMEM106A, IRAG1, ZNF541, ARHGAP11A, TPH2, CDPF1, GNS, CYB5D2, AZU1, BIN3, ACYP2, SLC11A2, WSCD2, COG3, PNLIPRP3, RPS24, DBT, RXRB, CLEC3A, CYP24A1, RO60, IFT20, TMEM263, DECR2, CEP85L, ITIH6, FLAD1, OR8A1, GCNT4, AKR1B15, CAVIN4, RTL4, TENM1, CCL19, CER1, GTPBP8, CFHR4, OR56B1, AKAP10, RPL3L, ZNF800, SLC11A1, RASGEF1A, BOC, VASH1, DUSP1, NT5C3A, NUP62, PCDHGA4, ZNF138, DCLK2, LILRB1, PTPRH, ATP5F1C, MPZL3, GSTP1, CNGA2, CHRNA6, AMZ2, IL21R, RORC, PRKCB, SLC52A1, GLT1D1, ATP5MF, MTF2, KLC4, VPS53, CATSPER3, ANXA9, TINAG, BAIAP2, ADAM32, GTF2E2, SYNRG, ITLN1, LRRIQ3, CCDC136, SIX2, IFT22, AHSP, DHX57, RET, ANGPT2, REG1B, VWA5A, ANKRD16, CEACAM18, ARFIP2, TBC1D8, SENP8, SSX5, TOP2B, SLC35F6, NUDT13, C6orf163, FGR, FOS, ADA2, GTF3C1, EMILIN3, EML6, ZDHHC1, OR52I1, HERPUD2, UTS2R, VRK2, IPO11, CLCA2, RAB36, CNOT6, BPIFC, TSC2, RALGPS1, ALDH3A2, PLEKHA4, SNCG, UHMK1, RERG, CIAO1, PTPRG, H2AC15, NRDC, CSPG4, NTN5, MTCL1, DSG2, BTN1A1, NCKAP1L, DNA2, CAMTA1, SMAP2, DBR1, FICD, OR14A16, CPA2, SPATA24, ZBTB7B, AQP2, OR12D2, SEC62, XKR5, SRSF4, PACSIN3, NRBP1, HIPK4, NTRK1, RBM15, AGBL4, SYT5, SSBP2, SLC16A9, IKBKB, CLPSL1, MICAL2, TARS2, TBC1D32, ADH1A, HSD17B8, SLC27A5, PSMB9, TGM1, FBN2, LIM2, ZHX1, RTP1, PIK3IP1, DLL3, CSAD, BABAM2, PCDHGB6, RAD51D, RFC1, PDE6A, ZNF362, NAP1L5, SLC5A6, D2HGDH, RASSF8, PRDM2, SPMIP8, SLC22A24, NCCRP1, TEX264, NLRC3, FBP2, PDGFRB, VGLL2, LZTFL1, MIB2, ACR, INSM2, PHF19, POLR3G, NCMAP, SPTBN5, ITGA1, INTS13, OSTN, HCST, CDH5, PARS2, A2ML1, XYLT2, IL25, TTBK1, EPYC, MYBPHL, CEMIP2, AASDHPPT, RCC1, TERF2, RTBDN, MOGS, CYB561D1, FAM111A, CCDC9B, PPFIA2, SLAMF6, YIPF1, CUEDC1, BMP5, FGD4, DRC1, NAP1L2, LPCAT2, CSN3, MYO16, FANCD2, OR10K2, MOCS1, NDUFC2, CSTL1, TMEM255B, DOK2, ZNF273, CCDC180, RNF113B, KRTAP13-2, NLRP6, DAP, EIF4ENIF1, ZNF598, IL6ST, PRDX2, PLCL1, SORCS2, RPS6KL1, GPR75, C22orf15, SP7, PLLP, GTSF1L, PRSS3, ADAM30, SPMIP7, FRS3, NOL9, ECSIT, GALNT2, CHST6, OVCH1, CASP1, ENAM, EID3, MT1F, IL13, PIP, RRP1B, MED18, FANK1, STARD6, LSM14A, DOCK3, RAB40C, MYO5A, HOXA9, KCNJ5, DTL, ATP9B, C1QA, SIGLEC11, PHACTR4, GLB1L3, CCDC85A, SLC5A5, SNX1, RABEP2, OBSCN, TMEM171, FTSJ3, GALNT5, TRAF1, GALNT4, SIRPB2, AP2A1, NHS, NPPB, TBX19, RRAGD, OR8H1, KMT2A, UTS2, CLTCL1, ASIC1, SST, HSD3B7, HBEGF, HS3ST4, MTRFR, ZNF469, FAM170A, SNAPC4, PLCB1, GCNT2, TMC5, EEIG1, BMP2, SLC37A2, MET, USB1, HACD4, KDM4E, DMD, MGLL, MTX2, TMEM63B, MFN2, UIMC1, AMPD3, XXYLT1, CALN1, THSD7B, HSPB6, EPS15, GPR61, C10orf90, KCTD1, NOBOX, NDUFS8, HTR4, SYNJ2BP, CEP350, RAD21L1, LAMA1, ENDOU, ABAT, GRIN2A, MIER3, CCR5, SVOPL, C2orf80, GPR31, PAPOLA, PAX5

Column: 13059_2018_1457_MOESM1_ESM.xlsx-5_T1-burden_analyses-Unnamed_15
Genes (754): IRF5, CCDC9B, ANXA9, PRKAG2, TMEM174, CC2D2A, TSC22D1, SLC36A1, PSD, OR5W2, GPNMB, SS18, TRAF5, EIF4ENIF1, LMOD1, PAH, SLC12A7, GPRIN1, FBXO30, GPD1, CSAD, NAALAD2, EPB41L5, MNT, WDFY3, PUM3, PLCL1, DRD2, ST6GALNAC5, MRPS24, MCTS1, FAM221B, RYR2, TMEM263, RTL1, ICA1, XXYLT1, PLD1, ARVCF, ORC2, ARFIP2, CDK5RAP3, GMPR, COL6A5, RBP2, VIPAS39, BRWD1, SCN8A, MTX2, C4orf17, CLPSL1, HORMAD2, IKZF3, ISX, TERF2, TMEM61, GPR75, IKZF2, BBS12, HMOX2, LOXL4, MRGPRX2, RSAD2, KCTD1, UIMC1, STAG3, FASTKD2, DNAJC21, AMZ1, SERPINF1, MAP7D2, BBS2, TRIM6, TIRAP, CYP7A1, CCDC42, ENDOU, CFAP161, KLF12, REM2, DMD, EVI5, DCLK2, CLIC1, CDH8, HSF2BP, ZMYM2, GJB4, ST8SIA6, CXCR4, ANGPT2, OR51B2, XYLB, SUSD1, LSM14B, DAGLB, ACSBG1, CALN1, ANKRD13A, LMAN2, ATP5MF, CPA5, ZNF624, DRC1, TRIB1, RAD51B, ARRDC2, DNAJB2, SST, FAP, CACNA2D1, SNUPN, TMEM63B, GTF2E2, COG4, MPI, SLCO2A1, CCDC40, GRXCR2, CHCHD3, POU2F3, KHDRBS2, UQCRB, TARS1, WBP1L, CDH5, USP40, ADAMTSL1, TMCC3, LZTS2, TPH2, PARP3, CMPK2, CFHR4, FIGNL1, MEP1B, MED26, HAGHL, TTC24, DYNC1I2, GDF2, ASNSD1, EMILIN3, ZNHIT2, SDF2L1, DSN1, STS, INKA2, PRNP, ZNF296, SEMA6C, TBX15, COL9A3, SMYD5, CGN, OR6X1, NPR3, TBX4, DNAJC2, TMEM44, SERPINA12, TRIM7, TPTE, ACSM1, CIAO1, USB1, RAB3D, GORASP1, NKD2, QDPR, TNXB, POMC, TINAG, ATP2B3, ECE1, COQ8A, NAA38, SPTBN5, MCTP2, PLLP, EXT1, DOK5, CFAP77, FOSB, AGMAT, CD44, SERPINE2, PSMB9, CEP89, TAAR5, PUM1, BTN2A1, MED18, KCNH8, MIB2, DYSF, KIF13A, LMNB2, PPP2R3C, HYLS1, PDZD2, ACACB, DDX60L, FRS3, RABEP2, PCDHA11, KDM3A, ZNF37A, NPY1R, STRN3, CTSV, ZNF264, SREBF1, NELL2, HK2, TRIM58, SVEP1, THSD7B, RBM12, UTRN, EPB42, NARS1, TGM1, LRRN2, HSPA4, SLF2, PTPN9, SPATA31E1, MTRFR, SECTM1, DRC11, RNGTT, ACTN3, BOC, ZNF284, SLAMF1, DAP, EIF2AK1, PHF19, CCDC70, ISOC2, LSM14A, PRKCZ, DLL3, RRAGD, PSMB6, DTL, ZFX, HOXD8, TJP1, RASA3, NCAM2, FKBP5, ITGA8, MORC3, EEIG1, UBAP2, FLT1, LPCAT2, RNF186, PI4K2A, MRPL45, SCN5A, SNX1, RRP9, CCDC85A, KCNS1, MYL5, TENM1, WDR55, SPP1, A1CF, FSAF1, FGL1, SRSF4, FARS2, RPTOR, LRCH3, HIRIP3, NKAPL, ALDH18A1, DNAH3, NPR2, PTPRS, TBC1D19, TGIF1, CNTN1, NTN5, TFCP2L1, ZNF469, FLYWCH1, VPS13C, GPATCH4, INO80D, EXOSC4, PAPOLA, CATSPER3, CAMKK2, RFPL1, DEPDC7, CEP85L, GCC1, FMR1, MED19, CAVIN4, MYOM1, LRRC32, AAGAB, SSPN, SLC25A44, ATM, SYTL5, DDX27, ZNF835, CENPK, XKR6, SMPD2, GNS, ZNF598, HCST, KDM2B, EVA1B, RTL4, MXRA8, LIMK1, MAP3K8, RNF217, CNOT6, SYT14, CFHR2, AKAP7, PGM3, SEMG2, ERCC8, A2ML1, GPM6B, RO60, NXF1, GRIK5, C16orf96, SSTR1, STK31, EPYC, SLC6A18, KIF1C, TUB, PHACTR4, CRAMP1, ANXA10, LRRC37A3, TAS2R5, ARID2, MTHFR, SOAT1, ECHDC2, CIAPIN1, ZNF14, EYA4, TENM4, BSG, SOFU1, FLT3, PLCG1, CCR5, INTS13, XRCC2, HDAC11, DLEC1, DDX51, RECQL5, NSMF, EEPD1, CEP85, USP38, CCNH, RTN1, RFESD, DAZL, NXNL2, CEACAM6, SLCO6A1, OXSR1, OGFR, PABPN1L, POLR1A, ACSM3, SRRM1, BST1, BEND7, AASDHPPT, TSPAN9, PNPLA2, IRX2, SSBP2, TTK, PRPF38A, PPCDC, PPM1K, ADAMTS7, GCNT2, PURG, BSDC1, ALDOC, SPDYC, ZNF669, WSCD2, VASH1, REV3L, ABCC8, SLC4A5, RHCE, GAL3ST4, POLI, GPR20, OR51G1, FITM1, ACAD8, EEIG2, INS-IGF2, DNAJB8, RASAL2, HEMGN, TPP1, TRAPPC12, IQSEC1, LRRN1, BBOX1, VCAN, ATOSB, FGR, SLC40A1, FBN3, FAM47E, AMZ2, GAS2L2, FAM3B, LRRC39, PAG1, PELP1, CCDC136, PTPRH, SLC16A4, PIP, ITGA3, HIPK4, SNCG, COQ10A, KATNIP, TG, SLC52A1, CACNA2D2, AIFM2, DAPK1, ARNT, ZHX1, ZNF408, DOK2, EYA2, SPRED1, POLR3G, PPFIA2, SLC38A12, CCR2, EIF1AD, BMPER, RBM47, INSC, ALPG, CCNI2, OTOP3, ADGRG3, FSIP2, VPS53, MCCC1, AQP2, ATP5F1C, BRD10, GALNT2, ZDHHC13, RC3H1, TNNI1, TAF6, CORIN, MCF2L2, RIPOR2, ANKRD16, USP21, SVOPL, FKRP, NUP93, CERS5, TRMO, LMF1, ITLN1, PINK1, KANSL1, FURIN, STRADA, SLC28A3, TEX264, INTS1, SIGLECL1, AARS2, SCRG1, MYF6, INPP5B, PPP1R7, TMPRSS11D, TRIM8, CDC42BPA, ALDH7A1, ZMYND8, PSMC5, CHRNA6, MELTF, SGCE, CTSZ, ACAA2, CTDP1, ZFHX4, TP53BP2, KIAA0232, ZNF18, ARHGAP45, KCNU1, KRT15, PGLYRP3, ADAMTS6, ZFP69B, PTCD3, HCLS1, AMER1, OR10A7, SATB1, TULP1, LMO7, MRPS27, TNC, RHPN1, PCM1, TUBGCP2, PKP4, GPR61, SLC39A12, OMA1, PGGHG, RLN1, ACP6, ZNF468, SPPL2C, THRAP3, MAP4K2, CSMD2, YIPF1, LACTB2, OBSCN, MAT2B, OR4D5, GLOD5, OSBPL7, OR4D9, PTPRZ1, ZCCHC24, CEP104, OR7G2, FAM186B, NUBPL, GNAI3, ADSS1, SORCS3, SLC26A7, NIBAN2, KCNQ3, DRAXIN, EFCAB5, APCDD1L, SYT5, SIX2, GLO1, EML6, CZIB, ZNF266, MYORG, FANCF, DIPK1A, HYKK, NDST1, UHMK1, TSPAN2, NPEPL1, FPR2, TBX18, CUTA, ADGRG1, TFR2, PHF20, DUSP1, ENOPH1, NT5C3A, ESM1, ZNF500, CHMP1A, TSPAN15, ADH1A, C14orf93, OR7G3, ARHGAP11A, PLBD1, ALDH1L1, OR10X1, PPP2R2D, PCSK6, HHATL, IFRD2, ADAMTS1, GPR161, GSTM5, ZNF800, LCTL, SEC14L2, WNT10A, SLC5A9, TRAF1, LHPP, HSD17B8, LIPG, OR5V1, CNTNAP2, GTF3A, TRMT5, GRIN2A, SIRPB2, PRDM2, RFX1, PARP10, B4GALT7, LRRCC1, TEX2, SEC62, CLEC4F, OR8D1, OR52E4, NRBP1, SLIT2, TTI2, ZNF117, MPZL2, SPAST, F2RL1, LCOR, TTC17, GPR78, RAB38, PDRG1, FBXL12, ARMC10, POGK, SPTY2D1, GLB1L3, CCDC93, MIOS, FBN2, TPST1, IFT22, CSPG4, KIF3C, RNF111, CUEDC1, CASP1, C11orf65, CLTCL1, POP1, NR5A2, BNIP2, THOC7, RAB27B, SIGLEC15, LTO1, HGF, EME2, CATSPER4, FASTKD1, HEXB, RIOK1, CERS3, PDE6A, KIF11, CNGA2, SMAD6, SEMA6B, NDUFB10, NDNF, LRRC56, CIART, ATRIP, ZDBF2, SLCO1A2, TBL3, EPS15, NOBOX, RFC1, TEC, SV2C, KLC4, SLC22A24, ENTPD2, TRIM22, DHX8, AFG2A, LRRC14, KIF17, IL25, OR12D2, MYLK2, PLK3, CSRP3, KIF18A, MAP3K7, PSMB11, PARP8, TOP2A, CEACAM5, FCRL6, OR10K2, RNF113B, PCDHGA6, SP7, ZNF541, UBA7, SLFN5, RERG, SLC26A9, NR6A1, AGBL5, ULK2, OR8A1, ERICH1, OR52E6, PTPN21, NHLRC2, NUP160, PPP2R5C, CIB3, TREH, NKX2-8, SLC44A5, METTL18, TTC33, ISM1, MUC1, RPS6KA4, FBP2, UNC5B, OR52I1
